Paper: PMC8062467
Source: Rummagene, which extracts columns of genes from supplementary tables. Genes are given as human symbols even where the study used another organism, and not in the table's order.

Column: 41598_2021_87710_MOESM4_ESM.docx-1-Target
Caption: the subjects with adequate sample for the EV analysis are shown in Supplementary Table **1**  Supplementary Information 4
Genes (30): SLPI, TNFRSF1A, SPOCK2, PSMA1, RTN4R, CXCL16, STX1A, PRSS1, TNFSF15, EPHA1, MAP2K2, FSTL3, IGF1R, ACP5, MMP14, CCDC80, TPSB2, TACSTD2, CTSH, CD55, UNC5C, RARRES2, TIMP1, PDE7A, FUT5, IGFBP4, TNFRSF21, PPIB, IGFBP6, CCL14

Column: 41598_2021_87710_MOESM4_ESM.docx-2-Target
Caption: the subjects with adequate sample for the EV analysis are shown in Supplementary Table **1**  Supplementary Information 4
Genes (34): PLAUR, PDK1, ERBB3, CCL4L1, IL17F, CSF1, MMP7, KIR3DL2, IL13RA1, DCTPP1, ESAM, EPHA5, ADIPOQ, NME1, BCL2L1, MET, TYRO3, EPHA2, CFB, IGFBP1, HAPLN1, ARPP19, IL20, ADGRG5, KIT, CCL28, CD48, ESM1, EIF5, RBM39, FLT3, HAVCR2, MAP2K1, HS6ST1
